Paper: PMC6707858
Source: Rummagene, which extracts columns of genes from supplementary tables. Genes are given as human symbols even where the study used another organism, and not in the table's order.

Column: v1.xml-Table_1-PD_Genes_that_are_linked_to_E-L_system
Genes (12): DNAJC6, PRKN, GAK, SYNJ1, SNCA, VPS35, SH3GL2, LRRK2, ATP13A2, PINK1, DNAJC13, VPS13C

Column: v1.xml-Table_1-Unnamed_1
Genes (12): PRKN, GBA1, VPS13C, RAB29, PINK1, LRRK2, DNAJC13, DNAJC6, ATP13A2, VPS35, SNCA, SYNJ1
